Paper: PMC8812184
Gene lists read by software from the paper's tables and supplementary files (Rummagene). Names were converted to human gene symbols, whatever the organism studied; row order is not kept.

Column: 12935_2021_2422_MOESM2_ESM.xlsx-S2-Unnamed_3
Caption: with the gene expression data, guided by known protein networks from the STRING database [6**2**]  Additional file 2. The ProGENI top 300 genes associated with doxorubicin and carboplatin resistance quantified by metabolic activity and cell count in the characterized cell lines
Genes (282): A2M ACHE ACSL3 ACSL4 ACTN1 ADGRA2 ADGRL2 ADGRV1 AHI1 AIG1 AK2 APBB2 APOOL ARHGAP19 ARL6IP1 ARMCX3 ARNT2 ASNSD1 ATF4 ATP10A AURKA B9D1 BBS10 BCL11A BSN C1D CAGE1 CAPS2 CC2D2A CCDC3 CCL7 CCNA2 CCNB1 CCP110 CD93 CDH4 CDK5RAP2 CEP131 CEP135 CEP162 CEP164 CEP43 CEP57 CEP70 CEP76 CEP83 CEP89 CEP97 CETN2 CHCHD10 CHKA CHKB CKAP5 CLIC4 CNNM4 CPAP CREBBP CRTC2 CSNK1E CTSO CTXN1 CYCS CYP26A1 CYYR1 DCAF13 DDN DDX17 DDX5 DHRS9 DHX16 DNAJC21 DYNC1I2 ERO1A ETNK1 EXOC2 EXOSC1 EXOSC5 F5 F8 FAM171A1 FAM199X FBF1 FBXO41 FBXO6 FBXW5 FBXW9 GDPD1 GID4 GIMAP8 GJA5 GLDN GLIPR1L2 GLIPR2 GMPR GNPNAT1 GON4L GPCPD1 GPR137B GSS GUCD1 HAUS2 HAUS3 HAUS5 HAUS6 HAUS7 HAUS8 HHEX HMMR HNRNPC HNRNPM HOXA2 HOXB4 HOXB7 HOXC6 ICAM1 ICAM2 IGF1 IQCB1 IRX2 ISLR KIF24 KIF7 KLHDC3 KLHDC8A LARP1 LCT LETMD1 LIPG LRRC75B LRRTM2 LYSMD4 MARK4 MBIP MCC MIDEAS MIGA1 MKLN1 MKRN1 MKS1 MTX1 MZT1 MZT2B NADSYN1 NEDD1 NEDD4 NEK2 NFE2L2 NINL NPHP1 NR1H4 NT5E NUMA1 ODF2 OLA1 OLFML1 PAFAH1B1 PAN3 PARD3B PAX9 PCLO PCM1 PCNT PCYOX1L PCYT1A PCYT2 PDCD7 PDPK1 PEX7 PGP PHOSPHO1 PHOSPHO2 PLK1 PLK4 PLPP3 PNPLA4 POP4 POP7 PPP6R3 PPTC7 PREX2 PRKAR2B PROB1 PRPF3 PRPF31 PRPF38A PTEN PXDN RAB11A RAB3IP RANBP10 RANBP9 RDH10 RDH11 RDH12 RGS22 RILP RILPL1 RMND5A RMND5B RND2 RNF7 RPGRIP1L RPP21 RPP30 RPP38 RPP40 RPS17 RSPO2 SAMD4A SDCCAG8 SELL SERPINA1 SERPINE1 SF3A3 SFI1 SH2D1B SH2D5 SHOX2 SIRT5 SIX6 SLC12A2 SLC1A7 SLC41A3 SLC44A1 SLC4A7 SMC1A SNRNP70 SNX5 SPATA24 SPECC1L SPRY2 SRP19 SSNA1 SSR1 ST6GALNAC4 SURF1 TAF5 TBX1 TCTN1 TCTN2 TCTN3 TEX264 TGM1 THG1L TMEM67 TMEM74 TNNI3 TPRG1L TPX2 TRAPPC6B TRIM36 TTBK2 TTLL1 TUBA4A TUBB TUBB4A TUBB4B TUBGCP2 TUBGCP3 TUBGCP4 TUBGCP5 TUBGCP6 UBASH3A UBE2E3 UCP3 UTP11 VEGFA VPREB3 VRK1 VSTM2L VTI1B WDR5 WNT11 WWC1 WWC3 ZBTB25 ZDHHC16 ZMYND19 ZNF449 ZNF503 ZNF70 ZNF829

Column: 12935_2021_2422_MOESM2_ESM.xlsx-S2-Unnamed_4
Genes (276): A2M ACHE ACSL3 ACSL4 ACTN1 ADGRA2 ADGRL2 ADGRV1 AHI1 AIG1 AK2 APBB2 APOOL ARHGAP19 ARMCX3 ARNT2 ASNSD1 ATF4 ATP10A AURKA BBS10 BCL11A BSN C11orf42 C14orf39 C1D C3orf62 CAPS2 CC2D2A CCDC3 CCL7 CCNA2 CCNB1 CCP110 CD93 CDH4 CDK5RAP2 CEP131 CEP135 CEP162 CEP164 CEP43 CEP57 CEP70 CEP76 CEP83 CEP89 CEP97 CHCHD10 CHKA CHKB CKAP5 CLIC4 CNNM4 CPAP CREBBP CRTC2 CTSO CTXN1 CYCS CYP26A1 CYYR1 DCAF13 DDN DDX17 DDX5 DHRS9 DHX16 DNAJC21 DYNC1I2 ERO1A ETNK1 EXOC2 EXOSC1 EXOSC5 F5 F8 FAM171A1 FAM199X FBF1 FBXO41 FBXO6 FBXW5 FBXW9 GDPD1 GID4 GIMAP8 GJA5 GLDN GLIPR2 GMPR GNPNAT1 GON4L GPCPD1 GPR137B GSS GUCD1 HAUS2 HAUS3 HAUS5 HAUS6 HAUS7 HAUS8 HHEX HMMR HNRNPM HOXA2 HOXB4 HOXB7 HOXC6 HROB ICAM1 ICAM2 IGF1 IQCB1 IRX2 ISLR KIF24 KIF7 KLHDC3 KLHDC8A KRR1 LARP1 LCT LETMD1 LIPG LRRC75B LRRTM2 LYSMD4 MARK4 MBIP MCC MIDEAS MIGA1 MKLN1 MKS1 MTX1 MZT1 MZT2B NADSYN1 NEDD1 NEDD4 NEK2 NFE2L2 NINL NPHP1 NR1H4 NT5E NUMA1 ODF2 OLA1 OLFML1 ORM2 PAFAH1B1 PAN3 PARD3B PAX9 PCLO PCM1 PCNT PCYOX1L PCYT1A PCYT2 PDCD7 PDPK1 PEX7 PGP PHOSPHO1 PHOSPHO2 PLK1 PLK4 PLPP3 PNPLA4 POP4 POP7 PPP6R3 PPTC7 PREX2 PRKAR2B PROB1 PRPF3 PRPF31 PRPF38A PXDN RAB11A RANBP10 RANBP9 RDH10 RDH11 RDH12 RGS22 RILP RILPL1 RMND5A RMND5B RND2 RNF7 RPGRIP1L RPP21 RPP30 RPP38 RPP40 RSPO2 SAMD4A SDCCAG8 SELL SEPTIN2 SERPINA1 SERPINE1 SF3A3 SFI1 SH2D1B SH2D5 SHOX2 SIRT5 SIX6 SLC12A2 SLC1A7 SLC41A3 SLC44A1 SLC4A7 SMC1A SNRNP70 SNX5 SPATA24 SPECC1L SPRY2 SRP19 SSNA1 SSR1 ST6GALNAC4 SURF1 TAF5 TBX1 TCTN1 TCTN2 TCTN3 TEX264 TGM1 THG1L TMEM67 TMEM74 TNNI3 TPRG1L TPTEP2-CSNK1E TPX2 TRAPPC6B TRIM36 TTBK2 TTLL1 TUBA4A TUBB TUBB4A TUBB4B TUBGCP2 TUBGCP3 TUBGCP4 TUBGCP5 TUBGCP6 UBASH3A UBE2E3 UTP11 VEGFA VPREB3 VRK1 VSTM2L WDR5 WNT11 WWC1 WWC3 ZBTB25 ZDHHC16 ZMYND19 ZNF449 ZNF503 ZNF70

Column: 12935_2021_2422_MOESM2_ESM.xlsx-S2-Unnamed_7
Genes (271): ABCA13 ADAM10 ADGRE3 ADGRG6 ADPRS ALDH3B1 ALOX15 ALOX5AP ANGPTL2 ANKRD28 ANPEP ARAP2 ARMCX1 ARMCX2 ATP5F1B B4GALT1 BACE1 BACE2 BAIAP3 BGN BTBD9 C1QB C1QC C1QTNF3 C1QTNF6 C3AR1 CAND2 CCDC80 CCDC88A CD59 CD74 CD93 CDC42BPG CDC42EP4 CDH3 CDH6 CHRAC1 CLDN7 CLEC7A CNN3 COL10A1 COL11A1 COL16A1 COL1A1 COL1A2 COL27A1 COL3A1 COL4A1 COL5A2 COL5A3 COL6A1 COL6A2 COL6A5 COL8A1 COL8A2 COPB2 CSF1R CTPS2 CTSK CYTH4 DDOST DLX3 DNAJC10 DNAJC13 DSCAML1 EED EGF EGFR ELN EPCAM F11R F2RL1 FAM43A FASTK FBXL16 FGF2 FGF23 FLNC FLT4 FOXC2 FOXD3 FRMD3 FUT8 GAD2 GIMAP1 GPC4 HDGF HINT1 HNF1B HS6ST1 HVCN1 ICAM1 IL10 IL6 IQGAP1 IQGAP2 ITGA11 ITGA2 ITGA3 ITGA4 ITGA5 ITGA6 ITGAV ITGAX ITGB1 ITGB2 ITGB3 ITGB6 JARID2 JUP KATNB1 KDM2A KDM5A KDM5C KDM6A KDM6B KDR KMT5A KRT80 LAD1 LAMA3 LAMA4 LAMB1 LAMB2 LAMB3 LAPTM5 LEF1 LGALS3 LOX LOXL1 LOXL2 LOXL3 LYVE1 MAL2 MALL MAST1 METTL14 MFSD6 MGAT2 MGAT3 MGAT4B MGST1 MME MMP2 MPDZ MRAP2 MREG MRPL2 MSN MTERF3 NAB1 NCKAP1L NDUFB9 NFYC NIPAL2 NLRP3 NOTCH1 OCLN OGDHL OGN ORMDL3 OSBPL5 OVOL2 P2RX1 P4HB PCDH1 PCOLCE PCSK6 PDHA1 PFKL PGBD1 PHF3 PHLDB2 PKP2 PKP3 PLEK PLLP PLOD1 PLOD2 PLPP7 POLR2B POLR2G POLR2I POLR2K POSTN PRKX PTAFR PTGIR PTGS1 PTK2 PTPN22 PTPRN PTPRN2 PUS10 RAB3A RASSF2 RB1 RBL2 RBM4 RBM4B RFTN1 RHOA RHOG RHOT1 RIPK4 RNASEL RPL8 RSPH3 SACK1A SACK1H SDC1 SEC23A SELL SEMA6D SERINC2 SERP2 SERPINB6 SERPINH1 SETD7 SNAI2 SNX29 SOX10 SPARC SPEG SPHK1 SPI1 STING1 SYBU TATDN1 TBX18 TEK TFAP2B TINAGL1 TLL2 TLR2 TLR7 TMEM120A TMEM176A TMEM179B TMEM214 TMEM47 TMEM98 TPD52 TPD52L2 TPRA1 TRAK2 TSG101 TSPAN18 TUBA4A TYROBP USHBP1 USP7 VAMP5 VAMP8 VANGL1 VCAM1 VEGFA VWF WDR73 WWC1 ZBTB22 ZKSCAN4 ZNF22 ZNF432 ZNF496 ZNF502 ZNF580 ZNF599 ZNF606 ZNF792 ZNF879

Column: 12935_2021_2422_MOESM2_ESM.xlsx-S2-Unnamed_8
Genes (267): ADAM10 ADGRE3 ADGRG6 ADPRS ALOX15 ALOX5AP ANGPTL2 ANKRD28 ANPEP ARAP2 ARMCX1 ARMCX2 ATP5F1B B4GALT1 BACE1 BACE2 BAIAP3 BGN BTBD9 C1QB C1QC C1QTNF3 C1QTNF6 C3AR1 C4A CAND2 CCDC80 CCDC88A CD74 CD93 CDC42BPG CDC42EP4 CDH3 CDH6 CLDN7 CLEC7A CNN3 COL10A1 COL11A1 COL16A1 COL1A1 COL1A2 COL27A1 COL3A1 COL4A1 COL5A2 COL5A3 COL6A1 COL6A2 COL6A5 COL8A1 COL8A2 COPB2 CSF1R CTPS2 CTSK CYTH4 DDOST DLX3 DNAJC10 DNAJC13 DSCAML1 EED EGF EGFR ELN EPCAM F11R F2RL1 FAM43A FASTK FBXL16 FCGR2B FCGR3B FGF2 FGF23 FLNC FLT4 FOXC2 FOXD3 FRMD3 FUT8 GAD2 GIMAP1 GPC4 HDGF HLA-DRA HNF1B HS6ST1 HVCN1 ICAM1 IL10 IL6 IQGAP1 IQGAP2 ITGA11 ITGA2 ITGA3 ITGA4 ITGA5 ITGA6 ITGAV ITGAX ITGB1 ITGB2 ITGB6 JARID2 JUP KATNB1 KDM2A KDM5A KDM5C KDM6A KDM6B KDR KMT5A KRT80 LAD1 LAMA3 LAMA4 LAMB1 LAMB2 LAMB3 LAPTM5 LEF1 LGALS3 LOX LOXL1 LOXL2 LOXL3 LYVE1 MAL2 MALL MAST1 METTL14 MFSD6 MGAT2 MGAT3 MGAT4B MGST1 MME MMP2 MPDZ MRAP2 MREG MRPL2 MSN MTERF3 NAB1 NCKAP1L NDUFB9 NFYC NIPAL2 NLRP3 NOTCH1 OCLN OGDHL OGN ORMDL3 OSBPL5 OVOL2 P2RX1 P4HB PCDH1 PCOLCE PCSK6 PDHA1 PFKL PGBD1 PHF3 PHLDB2 PKP2 PKP3 PLEK PLLP PLOD1 PLOD2 PLPP7 POLR2B POLR2G POLR2I POSTN PRKX PTAFR PTGIR PTGS1 PTK2 PTPN22 PTPRN PTPRN2 PUS10 RAB3A RASSF2 RB1 RBL2 RBM4 RBM4B RFTN1 RHOA RHOG RHOT1 RIPK4 RNASEL RPL8 RSPH3 SACK1A SACK1H SDC1 SEC23A SELL SEMA6D SERINC2 SERP2 SERPINB6 SERPINH1 SETD7 SNAI2 SNX29 SOX10 SPARC SPEG SPHK1 SPI1 STING1 SYBU TATDN1 TBX18 TEK TFAP2B TINAGL1 TLL2 TLR2 TLR7 TMEM120A TMEM176A TMEM179B TMEM214 TMEM47 TMEM98 TPD52 TPD52L2 TPRA1 TRAK2 TSG101 TSPAN18 TUBA4A TYROBP USHBP1 USP7 VAMP5 VAMP8 VANGL1 VCAM1 VEGFA VWF WDR73 WWC1 ZBTB22 ZNF22 ZNF432 ZNF496 ZNF502 ZNF580 ZNF599 ZNF606 ZNF792 ZNF879

Column: 12935_2021_2422_MOESM2_ESM.xlsx-S2-Unnamed_11
Genes (288): ABCC1 ABHD12 ABHD12B AHNAK AKNAD1 ALG12 ALG2 ALG3 ALG6 ANKRD13B ANKRD35 APIP APMAP ARHGAP21 ARID4A ARL14EP ATP5F1B AVPR2 B9D1 BMI1 BRMS1 BRMS1L C1QTNF1 CALCOCO1 CBLN3 CCDC69 CCDC91 CDC5L CDHR2 CDKL2 CDS2 CEP83 CEP89 CHRNB4 CHSY1 CLCC1 CLOCK CLP1 CMBL COBL COLGALT1 CPSF2 CSTF2 DCN DDC DLGAP1 DNAJC17 DPAGT1 DPP7 EEIG2 EFEMP1 EFEMP2 EGR3 EIF2S3 EIF3D EIF4A1 EIF4A3 ELN EXOC3L2 EYA3 FBLN1 FBLN2 FBLN5 FES FEZ1 FIBIN FZD3 GABRA3 GART GCHFR GH1 GLRX3 GM2A GOSR1 GRK6 HIP1 HMCES HMG20A IAH1 IFNGR2 IL10 IL20RB IL22RA1 IL24 ILDR2 ITPR2 JAK1 JAK2 KANK1 KCNIP2 KCNN3 KIAA0825 KIAA1191 KIF9 KIFAP3 KLF15 LEKR1 LMOD3 LOX LOXL1 LOXL2 LOXL3 LOXL4 LRRTM2 LY86 MAMDC2 MAP3K2 MED17 MEIS2 MFAP1 MFAP2 MFAP3 MINDY2 MMP3 MORF4L2 MPRIP MRPL16 MRPL32 MRPL39 MRPS18A MVD NCAPH2 NECTIN3 NEDD4 NFE2L1 NOP56 NPM3 NSD1 NSMCE4A NUBP2 ODAPH OGFOD1 OGT OLR1 OSER1 OSM PAFAH1B2 PALD1 PCBD2 PCID2 PCIF1 PCOLCE PDCD2 PDGFB PERP PI4KB PIK3R3 PMPCA PMPCB PNPLA8 POLR2F POLR3GL PRELID1 PRNP PTPRE PUF60 PVR PXDC1 PYROXD2 QDPR RAB21 RARB RBBP4 RBBP7 RBBP8 RBM22 RBM5 RBM8A RBMX RFPL4A RHOA RMI1 RMI2 RNF135 RNF24 ROCK1 RPGRIP1L RPS3 RRAD SACK1A SAP18 SAP25 SAP30 SAP30L SAR1B SEC11C SEC61G SEL1L SH3GLB2 SHROOM4 SIN3A SKI SLC15A4 SLC22A16 SLC22A23 SLC2A10 SLC2A12 SLC2A13 SLC2A5 SLC2A6 SLC2A8 SLC35B4 SLC35C1 SLC35F5 SLC7A3 SLIT2 SMAD1 SMAD2 SMAD3 SMAD4 SMAD5 SMG8 SMG9 SMIM7 SMPD4 SPTBN4 SRP19 SRSF9 SSBP2 STAT1 STAT3 STAT6 STON2 STX3 SUDS3 SULF1 SYMPK SYNE4 SYTL3 TAF13 TAF5L TASOR TCTN2 TGFBR1 THOC3 THOC7 TLL1 TLL2 TMEFF2 TMEM107 TMEM120A TMEM131 TMEM154 TMEM167B TMEM17 TMEM218 TMEM231 TMEM237 TMEM38A TMEM67 TMPO TMX3 TOP3A TREM2 TRIAP1 TRPM2 TSEN15 TSEN34 TSEN54 TSPAN11 TTLL12 TUFM TXN2 TYK2 UBLCP1 UBR4 UBXN6 UGDH UPF3B UQCRC1 VCP VDAC2 WBP11 WDR33 WDR4 WDR47 WDR70 WDR82 WNT5B YAP1 YJU2 ZBTB24 ZBTB40 ZNF280D ZNF451 ZNF704 ZNFX1 ZSCAN16

Column: 12935_2021_2422_MOESM2_ESM.xlsx-S2-Unnamed_12
Genes (276): ABCC1 ABHD12 ABHD12B AHNAK AKNAD1 ALG12 ALG2 ALG3 ALG6 ANKRD13B ANKRD35 APIP APMAP ARHGAP21 ARID4A ARL14EP ATP5F1B AVPR2 BRMS1 BRMS1L C4orf36 CALCOCO1 CBLN3 CCDC69 CCDC91 CDC5L CDHR2 CDKL2 CDS2 CEP83 CEP89 CHRNB4 CHSY1 CLCC1 CLOCK CLP1 CMBL COBL COLGALT1 COMMD3-BMI1 CPSF2 CSTF2 CXorf38 DCN DDC DLGAP1 DNAJC17 DPAGT1 DPP7 EEIG2 EFEMP1 EFEMP2 EGR3 EIF3D EIF4A1 EIF4A3 ELN EXOC3L2 EYA3 FBLN1 FBLN2 FBLN5 FES FEZ1 FIBIN FZD3 GABRA3 GART GCHFR GH1 GLRX3 GM2A GOSR1 GRK6 HIP1 HMCES HMG20A IAH1 IFNGR2 IL10 IL20RB IL22RA1 IL24 ILDR2 ITPR2 JAK1 JAK2 KANK1 KCNIP2 KCNN3 KIAA1191 KIF9 KIFAP3 KLF15 LMOD3 LOX LOXL1 LOXL2 LOXL3 LOXL4 LRRTM2 LY86 MAMDC2 MAP3K2 MEIS2 MFAP1 MFAP2 MFAP3 MINDY2 MMP3 MORF4L2 MRPL16 MRPL32 MRPL39 MRPS18A MVD NCAPH2 NECTIN3 NEDD4 NFE2L1 NOP56 NPM3 NSD1 NSMCE4A NUBP2 OGFOD1 OGT OLR1 OSER1 OSM P3R3URF-PIK3R3 PAFAH1B2 PALD1 PCBD2 PCID2 PCIF1 PCOLCE PDCD2 PDGFB PERP PI4KB PMPCA PMPCB PNPLA8 POLR2F PRELID1 PRNP PTPRE PUF60 PVR PXDC1 PYROXD2 QDPR RAB21 RARB RBBP4 RBBP7 RBBP8 RBM22 RBM5 RBM8A RBMX RHOA RMI1 RMI2 RNF135 RNF24 ROCK1 RPGRIP1L RPS3 RRAD SACK1A SAP18 SAP25 SAP30 SAP30L SAR1B SEC11C SEC61G SEL1L SH3GLB2 SHROOM4 SIN3A SKI SLC15A4 SLC22A16 SLC22A23 SLC2A10 SLC2A12 SLC2A13 SLC2A5 SLC2A6 SLC2A8 SLC35B4 SLC35C1 SLC35F5 SLC7A3 SLIT2 SMAD1 SMAD2 SMAD3 SMAD4 SMAD5 SMG8 SMG9 SMIM7 SMPD4 SPTBN4 SRP19 SRSF9 SSBP2 STAT1 STAT3 STAT6 STON2 STX3 SUDS3 SULF1 SYMPK SYNE4 SYTL3 TAF13 TAF5L TASOR TCTN2 TGFBR1 THOC3 THOC7 TLL1 TLL2 TMEFF2 TMEM107 TMEM120A TMEM131 TMEM154 TMEM167B TMEM17 TMEM218 TMEM231 TMEM237 TMEM38A TMEM67 TMX3 TOP3A TREM2 TRPM2 TSEN15 TSEN34 TSEN54 TTLL12 TUFM TXN2 TYK2 UBLCP1 UBR4 UBXN6 UGDH UPF3B UQCRC1 VCP VDAC2 WBP11 WDR33 WDR4 WDR47 WDR70 WDR82 WNT5B YAP1 YJU2 ZBTB24 ZBTB40 ZNF451 ZNF704 ZNFX1 ZSCAN16

Column: 12935_2021_2422_MOESM2_ESM.xlsx-S2-Unnamed_15
Genes (291): ABCB8 ABI1 ABI2 ABI3BP ABITRAM ACER2 ACSL3 ACTA2 ACTB ACVR1 ACVR2B ADIPOR2 AKTIP ANO5 ANOS1 AP1S3 ARAF ARF4 ARF6 ARFGEF3 ARL15 ATP5F1D AVL9 BCAT1 BRAF CAB39L CARD9 CCDC120 CCDC146 CCZ1 CDA CDCA7L CDH18 CDKN1A CEP128 CEP170 CEP19 CEP83 CEP89 CHKA CHPF2 CHRNE CHST7 CIDEC CLN3 CNP COL10A1 CRADD CSNK2A1 CSNK2A2 CUL1 DAGLB DCN DDI2 DENND11 DENND6B DHCR24 DNAJC1 DNM1L DOCK8 DYNC1I1 EAF2 ECM2 EDNRB EFEMP2 ELMO1 ELMO3 ENTR1 ENY2 FANK1 FGFR1OP2 FGR FHIP2A FLI1 FSD1 GALNT14 GDF15 GDF6 GH1 GHITM GMNN GNAI1 GNAI3 GOLGB1 GRHPR GTF2A1 GUCY1A1 GXYLT2 HMGN3 HOOK1 HRAS HSD17B12 HSP90AA1 IGF1 IGFBP4 IL11 IL2RG IL31RA IL36R IL6 IMP3 ITGB5 JAK1 JAK2 JMJD6 KAT8 KCNIP3 KERA KIAA1191 KIFC2 KLHL20 KLHL26 LRCH3 LTBP2 LTBP3 MADD MAP2K6 MAPK14 MBP MMAB MME MRPL23 MRPS27 MTMR3 MUC13 MXRA8 MYO1F NCOA7 NELFB NEMP2 NFYA NIPAL1 NKTR NOL12 NPR1 NR1H3 NTAN1 NUDCD1 OARD1 OCA2 OGN OSGIN2 OSM OSMR P2RY10 PAPPA PCLO PCNX1 PDZD2 PHB2 PIP4K2C PITPNA PLD3 PLEKHA4 PLPP6 POFUT1 POLR3B PPCDC PPIC PPIG PPP3CC PRDX4 PRG4 PRKAA2 PRKAR1A PRKAR2B PRKCD PRKCE PRLR PROCA1 PRSS56 PRXL2A PRXL2C PTPRD PUF60 PXDC1 PYROXD2 RAB11A RAB11B RAB14 RAB15 RAB18 RAB20 RAB27B RAB2B RAB30 RAB33A RAB33B RAB3A RAB42 RAB4A RAB7A RAB7B RAC2 RALY RAP1B RASD2 RASL11A RBM12B RBP4 RCOR3 RETN RGS1 RGS19 RHOA RHOG RHOQ RHOV RIMS2 RIPK2 RMI2 RNASEL RNF135 ROCK1 ROCK2 RPH3AL SAC3D1 SASH1 SASS6 SCAND1 SDCCAG8 SELENOI SELENOO SFXN3 SH3GL1 SLC10A7 SLC25A16 SLC25A28 SLC25A42 SLC26A1 SLC29A1 SLC30A1 SLC35B2 SLC35B3 SLC35C1 SLC35H1 SLC44A1 SLITRK2 SMPD4 SORT1 SPTSSB SREBF1 SRP19 SRSF12 SRSF5 STARD3 STARD3NL STARD4 STARD6 STAT3 STK16 STON2 STOX1 STX11 SYTL1 SYTL2 TBC1D22A TBC1D22B TBC1D31 TCAF2 TCF7 TENT2 THBS4 TLL1 TMEM144 TMEM218 TMEM234 TMTC4 TNK1 TP73 TPCN1 TRIM23 TRIM65 TSPAN11 TTBK2 TUBA8 TYK2 UBL4A UBTD2 UCP3 VCPKMT VWA1 WDR35 WDR83OS XRN2 XXYLT1 ZDHHC4 ZFAND6 ZMAT1 ZNF483 ZNF596

Column: 12935_2021_2422_MOESM2_ESM.xlsx-S2-Unnamed_16
Genes (283): ABCB8 ABI1 ABI2 ABI3BP ABITRAM ACER2 ACSL3 ACTA2 ACTB ACVR1 ACVR2B ADIPOR2 AKTIP ANO5 ANOS1 AP1S3 ARAF ARF4 ARF6 ARFGEF3 ARL15 ATP5F1D AVL9 BCAT1 BRAF C15orf61 CAB39L CARD9 CCDC120 CCDC146 CCZ1B CDA CDCA7L CDH18 CDKN1A CEP128 CEP170 CEP19 CEP83 CEP89 CHKA CHPF2 CHRNE CHST7 CIDEC CLN3 CNP COL10A1 CRADD CSNK2A1 CSNK2A2 CUL1 DAGLB DCN DDI2 DENND11 DENND6B DHCR24 DNAJC1 DNM1L DOCK8 DYNC1I1 EAF2 ECM2 EDNRB EFEMP2 ELMO1 ELMO3 ENTR1 FANK1 FGFR1OP2 FGR FHIP2A FLI1 FSD1 GALNT14 GDF15 GDF6 GH1 GHITM GMNN GNAI1 GNAI3 GOLGB1 GPN1 GRHPR GTF2A1 GUCY1A1 GXYLT2 HMGN3 HOOK1 HRAS HSD17B12 HSP90AB1 IGF1 IGFBP4 IL11 IL31RA IL36R IL6 IMP3 ITGB5 JAK1 JAK2 JMJD6 KAT8 KCNIP3 KERA KIAA1191 KIFC2 KLHL20 KLHL26 LRCH3 LTBP2 LTBP3 MADD MAP2K6 MAPK14 MBP MMAB MME MRPL23 MRPS27 MTMR3 MXRA8 MYO1F NCOA7 NELFB NEMP2 NFYA NIPAL1 NKTR NOL12 NPR1 NR1H3 NTAN1 NUDCD1 OARD1 OCA2 OGN OSGIN2 OSM OSMR P2RY10 PAPPA PCLO PCNX1 PHB2 PIP4K2C PITPNA PLD3 PLEKHA4 PLPP6 POFUT1 POLR3B PPCDC PPIC PPIG PPP3CC PRDX4 PRKAA2 PRKAR1A PRKAR2B PRKCD PRKCE PRLR PROCA1 PRSS56 PRXL2A PRXL2C PTPRD PUF60 PXDC1 PYROXD2 RAB11A RAB11B RAB14 RAB15 RAB18 RAB20 RAB27B RAB2B RAB30 RAB33A RAB33B RAB3A RAB4A RAB7A RAB7B RAC2 RALY RAP1B RASD2 RASL11A RBM12B RBP4 RCOR3 RETN RGS1 RGS19 RHOA RHOG RHOQ RHOV RIMS2 RIPK2 RMI2 RNASEL RNF135 ROCK1 ROCK2 RPH3AL SAC3D1 SASH1 SASS6 SCAND1 SDCCAG8 SELENOI SELENOO SFXN3 SH3GL1 SLC10A7 SLC25A16 SLC25A28 SLC25A42 SLC26A1 SLC30A1 SLC35B2 SLC35B3 SLC35C1 SLC35H1 SLC44A1 SLITRK2 SMPD4 SORT1 SPTSSB SREBF1 SRP19 SRSF12 SRSF5 STARD3 STARD3NL STARD4 STARD6 STAT3 STK16 STON2 STOX1 STX11 SYTL1 SYTL2 TBC1D22A TBC1D22B TBC1D31 TCAF2 TCF7 TENT2 THBS4 TLL1 TMEM144 TMEM218 TMEM234 TMTC4 TNK1 TP73 TPCN1 TRIM23 TRIM65 TTBK2 TUBA8 TYK2 UBL4A UBTD2 VCPKMT VWA1 WDR35 WDR83OS XRN2 XXYLT1 ZDHHC4 ZFAND6 ZNF483 ZNF596

Column: 12935_2021_Article_2422.nxml--Gene
Caption: cancer pathway genes. Of 97 genes listed in the KEGG [56–58] prostate cancer pathway (cfa05**2**)  Expression status of selected genes with diagnostic or prognostic value in human and canine prostate cancer in the analyzed cell lines compared to original tumor tissuesHormonal receptors and genes associated with androgen-independenceARESR1ESR2PGRAURKAHSD3B2HNF1AHNF4GMYCNSPINK1Prostate-specific markersKLK2NKX3-1ACPPFOLH1TP63AMACRFASNSLC45A3PSCAGSTP1HOXB13GOLM1
Genes (22): ACP3 AMACR AR AURKA ESR1 ESR2 FASN FOLH1 GOLM1 GSTP1 HNF1A HNF4G HOXB13 HSD3B2 KLK2 MYCN NKX3-1 PGR PSCA SLC45A3 SPINK1 TP63
